Paper: PMC11887667
Gene lists read by software from the paper's tables and supplementary files (Rummagene). Names were converted to human gene symbols, whatever the organism studied; row order is not kept.

Column: MOL2-19-614-s002.pdf-5-Gene_name
Genes (14): ACER2 AHCYL2 CA8 CHAC2 CYP26B1 DHRS9 FADS2 NOS2 PCSK9 PIK3R3 PPIB PSAT1 RET UGT8
